Source: Rummagene, which extracts columns of genes from supplementary tables. Genes are given as human symbols even where the study used another organism, and not in the table's order.

Genes (11): APC, CCL5, CCR6, CCR7, CD83, DVL1, MYD88, TLR1, TLR3, TLR4, TLR7
Column: 13567_2020_864_MOESM1_ESM.docx-0-Table_S1_Details_of_the_primers_for_TLR_signaling_Wnt_signaling_and_DCs_maturation_markers
Caption: and reverse primers were designed to amplify the fragments of target genes (Additional file **1**)  Additional file 1. Primers for RT-qPCR assays used in present study

Paper: PMC7672913
